Gene lists read by software from the paper's tables and supplementary files (Rummagene). Names were converted to human gene symbols, whatever the organism studied; row order is not kept.

Genes (398): AATF, ABL1, ACIN1, ACTB, ACTL8, AFF1, AFF4, AGRN, AHCTF1, AKAP17A, AKAP8, AKAP8L, ALYREF, AQR, ARGLU1, ATAD3A, BAG2, BCLAF1, BCOR, BCORL1, BCR, BLM, BRIX1, BRPF1, C19orf53, CBX4, CBX8, CCNT1, CDC40, CDC5L, CDC73, CDK11A, CDK8, CDK9, CEBPZ, CEP120, CHAF1B, CHD1, CHERP, CHTOP, COIL, CPSF1, CPSF6, CRNKL1, CSNK2A1, CSNK2A2, CSNK2B, CTCFL, CTR9, CWC22, DDX17, DDX18, DDX21, DDX23, DDX24, DDX39A, DDX39B, DDX3X, DDX41, DDX5, DDX50, DDX52, DHX15, DHX30, DHX8, DHX9, DKC1, DNAJC10, EBNA1BP2, EFTUD2, EIF4A3, ELAVL1, ELL, EXOSC10, FBL, FNBP4, FYTTD1, GAR1, GLYR1, GNL3, GTPBP4, H1-10, H1-2, H1-5, H2AC14, H2AZ2, H3C15, H4C1, HADHA, HDAC1, HEATR1, HIC2, HMGA1, HMGN2, HMGN4, HNRNPA0, HNRNPA1, HNRNPA2B1, HNRNPA3, HNRNPAB, HNRNPC, HNRNPD, HNRNPF, HNRNPH1, HNRNPK, HNRNPL, HNRNPM, HNRNPR, HNRNPU, HNRNPUL1, HNRNPUL2, HP1BP3, HSD17B4, HSP90AA1, HSP90AB1, HSPA1B, HSPA5, HSPA6, HSPA8, HSPG2, IGF2BP1, IK, ILF2, ILF3, IWS1, KDM2B, KHDRBS1, KHSRP, KIF23, KRT2, LAS1L, LBR, LEO1, LIG3, LUC7L2, MAGEC1, MAGOHB, MATR3, MDC1, MED1, MED12, MED13, MED13L, MED14, MED15, MED16, MED17, MED23, MED24, MFAP1, MKI67, MLLT1, MSH6, MTREX, MYBBP1A, NAT10, NCBP1, NCBP3, NHP2, NIP7, NKRF, NKTR, NMNAT1, NOC2L, NOL10, NOL11, NOL6, NOL9, NOLC1, NOM1, NOP10, NOP2, NOP56, NOP58, NOSTRIN, NPM1, NUCLEOLIN, NUDT21, NUMA1, ORC1, PABPC1, PABPC4, PABPN1, PAF1, PARP1, PAXBP1, PCBP1, PCGF1, PDCD11, PELP1, PLRG1, PNN, POLR1A, POLR1B, POLR1C, POLR1E, POLR1G, PPIG, PRKDC, PRP4K, PRPF19, PRPF3, PRPF31, PRPF4, PRPF40A, PRPF6, PRPF8, PUF60, PWP2, RACGAP1, RALY, RBBP4, RBBP6, RBM10, RBM14, RBM15, RBM17, RBM22, RBM25, RBM28, RBM39, RBM7, RBM8A, RBMX, REXO4, RFC1, RING1, RNF2, RNPS1, RPL10, RPL10A, RPL11, RPL12, RPL13, RPL13A, RPL14, RPL15, RPL17, RPL18, RPL18A, RPL23A, RPL24, RPL27, RPL28, RPL3, RPL30, RPL31, RPL4, RPL5, RPL6, RPL7, RPL7A, RPL8, RPLP0, RPS10, RPS11, RPS12, RPS13, RPS14, RPS15, RPS15A, RPS16, RPS17, RPS18, RPS19, RPS2, RPS20, RPS23, RPS24, RPS25, RPS26, RPS27A, RPS28, RPS3, RPS3A, RPS4X, RPS5, RPS6, RPS7, RPS8, RPS9, RPSA, RRP1, RRP12, RRP1B, RRP8, RSL1D1, RUVBL1, RYBP, SAFB2, SAP18, SART1, SCAF11, SENP3, SETD2, SF3A1, SF3A3, SF3B1, SF3B2, SF3B3, SF3B4, SKIC8, SKP1, SLC25A1, SLC25A13, SLC25A3, SLC25A5, SLC25A6, SLTM, SMARCA5, SMU1, SNRNP200, SNRNP40, SNRNP70, SNRPA, SNRPA1, SNRPD1, SNRPD2, SNRPD3, SNRPN, SNU13, SNW1, SON, SPEN, SPOUT1, SRRM1, SRRM2, SRRT, SRSF1, SRSF10, SRSF3, SRSF5, SRSF6, SRSF7, SSRP1, SUGP2, SUPT16H, SURF6, SYNCRIP, TAF15, TARDBP, TBL3, TCERG1, TCOF1, TEX10, TFIP11, THOC1, THOC2, THOC5, THOC6, THRAP3, TNRC18, TOE1, TOP1, TOP2A, TOP2B, TRA2A, TRA2B, TRIM27, TRIP12, TUBA1B, TUBB, TUBB4B, TXNRD1, U2AF1, U2AF2, U2SURP, UBTF, URB1, USP36, USP7, UTP15, UTP18, UTP4, VIM, VIRMA, WDR18, WDR3, WDR36, WDR43, WDR75, XAB2, XPC, XRCC5, XRCC6, XRN2, YAF2, YLPM1, YTHDC1, ZC3H11A, ZC3H13, ZC3H14, ZC3H18, ZCCHC8, ZFP91, ZFR, ZNF326, ZNF512
Column: mmc2.xlsx-KDM2B-GFP-Unnamed_1
Caption: co-precipitating with PCGF1-GFP, of which 20 proteins overlapped between these three groups (Figure 1A, **Table S1**)  Table S1. Mass spec data KDM2B-GFP pull out, related to Figure 1

Genes (206): ACIN1, ACTG1, ADAR, AGK, ALB, ATAD3A, ATAD3B, ATP5F1A, BCOR, BCORL1, BMI1, CBX2, CBX3, CBX4, CBX8, CEBPZ, CHTOP, CSNK2A1, CSNK2A2, CSNK2B, CYCS, DCAF7, DDX17, DDX21, DDX23, DDX39A, DDX3X, DDX5, DHX15, DHX9, DKC1, EFTUD2, EIF4A3, ELAVL1, FBL, FBRS, FHL3, GNL3, H1-10, H1-2, H1-5, H2AC14, H2BC13, H3C15, HDAC6, HNRNPA2B1, HNRNPA3, HNRNPC, HNRNPD, HNRNPF, HNRNPH1, HNRNPL, HNRNPM, HNRNPR, HNRNPU, HNRNPUL2, HP1BP3, HRNR, HSP90AB1, HSPA1B, HSPA5, HSPA8, HSPA9, IGF2BP1, ILF2, ILF3, KDM2B, KRT1, KRT10, KRT14, KRT16, KRT2, KRT31, KRT5, KRT6A, KRT83, KRT9, L3MBTL2, LAS1L, LMNA, LUC7L2, MAGOH, MATR3, MGA, MTCH2, MYBBP1A, NOC2L, NOLC1, NOP2, NOP56, NOP58, NPM1, NR2F2, NUCLEOLIN, NUMA1, PABPC1, PCBP1, PCGF1, PCGF2, PCGF3, PCGF5, PCGF6, PDCD11, PELP1, PHC1, PHC2, PHC3, PLG, PNN, PRKDC, PRPF19, PRPF40A, PRPF6, PRPF8, RALY, RBM14, RBM25, RBM28, RBM39, RBMX, RNF2, RPA1, RPL10, RPL10A, RPL12, RPL14, RPL17, RPL18, RPL18A, RPL23, RPL27, RPL27A, RPL30, RPL6, RPL7, RPL7A, RPL8, RPLP0, RPN1, RPS11, RPS14, RPS16, RPS18, RPS2, RPS23, RPS25, RPS27, RPS3, RPS3A, RPS4X, RPS8, RUNX1, RYBP, SAFB, SCMH1, SCML2, SF3A1, SF3B1, SF3B2, SF3B3, SKP1, SLC25A1, SLC25A12, SLC25A13, SLC25A3, SLC25A5, SLC25A6, SMARCA5, SNRNP200, SNRNP40, SNRPA1, SNRPD2, SNU13, SON, SRRM2, SRSF1, SRSF10, SRSF3, SRSF5, SRSF7, SSBP1, SSRP1, SUPT16H, SYNCRIP, TEX10, TFIP11, TOP1, TOP2A, TRA2B, TRIM27, TUBA1B, TUBB, TUBB4B, TUFM, UBA52, UQCRC2, USP7, VIM, WDR18, WDR5, XRCC5, XRCC6, YAF2, YBX1, ZFR, ZNF644
Column: mmc2.xlsx-GFP-RING1B-Unnamed_1
Caption: co-precipitating with PCGF1-GFP, of which 20 proteins overlapped between these three groups (Figure 1A, **Table S1**)  Table S1. Mass spec data KDM2B-GFP pull out, related to Figure 1

Genes (107): ACTG1, ADAR, AGK, BCOR, BMI1, CBX2, CBX3, CBX4, CBX8, CEBPZ, CHTOP, CMC1, CMC2, CSNK2B, DCAF7, DDX17, DDX21, DDX23, DDX3X, DDX5, DHX15, DHX9, DKC1, ELAVL1, FBRS, FHL3, GNL3, H1-10, HDAC6, HNRNPC, HNRNPD, HNRNPF, HNRNPL, HNRNPM, HNRNPR, HNRNPU, HSPA5, HSPA9, ILF2, ILF3, KDM2B, KRT83, LAS1L, LMNA, MATR3, MTCH2, NOC2L, NOLC1, NOP2, NOP56, NOP58, NPM1, NUMA1, PABPC1, PCBP1, PCGF1, PCGF2, PCGF3, PCGF5, PCGF6, PDCD11, PELP1, PHC1, PHC2, PHC3, PRKDC, PRPF19, RALY, RBM14, RBM25, RBM28, RBM39, RBMX, RGS11, RPL14, RPN1, RUNX1, RYBP, SAFB, SCMH1, SCML2, SF3A1, SF3B1, SF3B2, SF3B3, SKP1, SNRPD2, SON, SRRM2, SRSF1, SRSF3, SRSF5, SRSF7, SSBP1, SSRP1, TEX10, TOP1, TOP2A, TRA2B, TUFM, UQCRC2, WDR18, WDR5, XRCC5, XRCC6, YAF2, ZFR
Column: mmc2.xlsx-GFP-RING1B-Unnamed_4
Caption: co-precipitating with PCGF1-GFP, of which 20 proteins overlapped between these three groups (Figure 1A, **Table S1**)  Table S1. Mass spec data KDM2B-GFP pull out, related to Figure 1

Genes (61): ALB, ATAD3A, BCOR, BCORL1, CBX8, DCD, DDX17, DDX21, DHX9, DSP, FBL, FCHO1, H1-2, H2AC14, H4C1, HNRNPC, HNRNPF, HNRNPM, HNRNPR, HSPA1B, HSPA5, HSPA8, HSPA9, HSPD1, IKZF4, KDM2B, KPLCE, KPRP, KRT1, KRT10, KRT14, KRT16, KRT2, KRT5, KRT6A, KRT9, NAT10, NOLC1, NUCLEOLIN, NUMA1, PCGF1, PELP1, PRKDC, PRPF8, RBM14, RING1, RNF2, RPL24, RYBP, SKP1, SLC25A5, SNRPA1, TRIM27, TUBA1C, TUBB, TUBB4B, UBA52, USP7, VIM, YAF2, ZNF609
Column: mmc2.xlsx-PCGF1-GFP-Unnamed_1
Caption: co-precipitating with PCGF1-GFP, of which 20 proteins overlapped between these three groups (Figure 1A, **Table S1**)  Table S1. Mass spec data KDM2B-GFP pull out, related to Figure 1

Genes (117): ACTB, ADD1, ANXA2, ARGLU1, ATAD3A, BCLAF1, C19orf53, CDK11A, CFH, CHERP, CPSF1, CPSF2, CPSF6, CPSF7, DCD, DDX17, DDX3X, DDX41, DDX46, DDX5, DHX15, DHX9, DNAJC10, DSC1, DSG1, DSP, EFTUD2, FABP5, FHL3, FIP1L1, FRG1, H1-10, H1-2, H2AC14, H3C15, H4C1, HMGA1, HMGN2, HMGN4, HNRNPF, HNRNPH1, HNRNPM, HNRNPU, HNRNPUL1, HSD17B4, HSPA1B, HSPA5, HSPA8, HSPA9, HSPG2, JUP, KDM2B, KHDRBS1, KHSRP, KPLCE, KPRP, KRT2, LMNA, LUC7L2, MATR3, MFAP1, NAT10, NUDT21, PCBP1, PFKL, PHF3, POLDIP3, PPIB, PPIL2, PPIL4, PRKDC, PRPF3, PRPF6, PRPF8, PUF60, RBM14, RBM15, RBM17, RBM25, RBM39, RCC2, RPL38, RPS25, RPS27A, RUNX1, SART1, SF3A1, SF3A3, SF3B1, SF3B2, SF3B3, SFPQ, SIAH1, SLC25A1, SLC25A13, SLC25A3, SLC25A5, SNRNP200, SNRNP70, SNRPA, SNRPA1, SRRT, SUGP2, THRAP3, TOP1, TOP2A, TOP2B, TUBA1B, TUBB, TUBB4B, U2AF1, U2AF2, U2SURP, UBTF, WDR33, XRN2, YLPM1
Column: mmc2.xlsx-control-Unnamed_1
Caption: co-precipitating with PCGF1-GFP, of which 20 proteins overlapped between these three groups (Figure 1A, **Table S1**)  Table S1. Mass spec data KDM2B-GFP pull out, related to Figure 1

Genes (106): ACTG1, ADAR, AGK, BCOR, BMI1, CBX2, CBX3, CBX4, CBX8, CEBPZ, CHTOP, CMC1, CMC2, CSNK2B, DCAF7, DDX17, DDX21, DDX23, DDX3X, DDX5, DHX15, DHX9, DKC1, ELAVL1, FBRS, FHL3, GNL3, H1-10, HDAC6, HNRNPC, HNRNPD, HNRNPF, HNRNPL, HNRNPM, HNRNPR, HNRNPU, HSPA5, HSPA9, ILF2, ILF3, KDM2B, LAS1L, LMNA, MATR3, MTCH2, NOC2L, NOLC1, NOP2, NOP56, NOP58, NPM1, NUMA1, PABPC1, PCBP1, PCGF1, PCGF2, PCGF3, PCGF5, PCGF6, PDCD11, PELP1, PHC1, PHC2, PHC3, PRKDC, PRPF19, RALY, RBM14, RBM25, RBM28, RBM39, RBMX, RGS11, RPL14, RPN1, RUNX1, RYBP, SAFB, SCMH1, SCML2, SF3A1, SF3B1, SF3B2, SF3B3, SKP1, SNRPD2, SON, SRRM2, SRSF1, SRSF3, SRSF5, SRSF7, SSBP1, SSRP1, TEX10, TOP1, TOP2A, TRA2B, TUFM, UQCRC2, WDR18, WDR5, XRCC5, XRCC6, YAF2, ZFR
Column: mmc6.xlsx-GFP-RING1B-Unnamed_29
Caption: GFP-RING1B cells treated with DMSO or P22077 followed by LC/MS-MS analysis (Figure 3B and **Table S5**)  Table S5. Mass spec data from GFP-RING1B and PCGF1-GFP pull outs in DMSO/P22077-treated cells, related to Figure 3

Genes (526): AATF, ABL1, ACIN1, ACTB, ACTL8, ADAR, AFF1, AFF4, AGRN, AHCTF1, AHSG, AIFM1, AKAP17A, AKAP8, AKAP8L, ALB, ALYREF, ANXA2, APOA1, APOA2, APOA4, APOC2, APOC3, APOH, AQR, ARGLU1, ATAD3A, ATAD3B, AZGP1, BAG2, BCLAF1, BCOR, BCORL1, BCR, BLM, BRD9, BRIX1, BRPF1, C19orf53, C3, CBX4, CBX8, CCNT1, CDC40, CDC5L, CDC73, CDK11A, CDK8, CDK9, CEBPZ, CEP120, CEP170, CFH, CHD1, CHD6, CHD9, CHERP, CHTOP, COIL, CPSF1, CPSF2, CPSF3, CPSF4, CPSF6, CPSF7, CRNKL1, CSNK2A1, CSNK2A2, CSNK2B, CTCFL, CTR9, CWC22, DCD, DDB1, DDX17, DDX18, DDX21, DDX23, DDX24, DDX39A, DDX39B, DDX3X, DDX41, DDX46, DDX5, DDX50, DDX52, DDX56, DHX15, DHX30, DHX8, DHX9, DKC1, DNAJA1, DNAJA2, DNAJA3, DNAJB6, DNAJC10, DPM1, DSP, EBNA1BP2, EFTUD2, EIF4A3, ELAVL1, ELL, EMD, EXOSC10, FANCD2, FBL, FIP1L1, FLG, FLG2, FNBP4, FRG1, FUS, FYTTD1, GAR1, GC, GLYR1, GNL3, GTPBP4, H1-10, H1-2, H1-5, H2AC14, H2AZ2, H3C15, H4C1, HADHA, HADHB, HDAC1, HEATR1, HIC2, HJURP, HMGA1, HMGN2, HMGN4, HNRNPA0, HNRNPA1, HNRNPA2B1, HNRNPA3, HNRNPC, HNRNPD, HNRNPF, HNRNPH1, HNRNPH2, HNRNPK, HNRNPL, HNRNPM, HNRNPR, HNRNPU, HNRNPUL1, HNRNPUL2, HP, HP1BP3, HPX, HRG, HRNR, HSD17B4, HSP90AA1, HSP90AB1, HSPA1B, HSPA5, HSPA8, HSPD1, HSPG2, IGF2BP1, IK, ILF2, ILF3, IMMT, IWS1, JUP, KAT8, KDM2B, KHDRBS1, KHSRP, KIF23, KNG1, KPNB1, KPRP, KRI1, KRT1, KRT10, KRT14, KRT16, KRT2, KRT5, KRT6A, KRT8, KRT9, LARP7, LAS1L, LBR, LEO1, LIG3, LMNA, LMNB1, LUC7L2, MAGEC1, MAGOHB, MATR3, MDC1, MDN1, MED1, MED12, MED13L, MED14, MED15, MED16, MED23, MED24, MFAP1, MKI67, MLLT1, MSH6, MSL1, MTREX, MYBBP1A, MYC, NAT10, NAV1, NCBP1, NCBP3, NHP2, NIP7, NKRF, NOC2L, NOL10, NOL11, NOL6, NOL9, NOLC1, NOM1, NOP10, NOP2, NOP56, NOP58, NOSTRIN, NPM1, NUCLEOLIN, NUDT21, NUMA1, NUP210, NUP214, NUP93, ORC1, ORM1, PABPC1, PABPC4, PABPN1, PAF1, PARP1, PAXBP1, PCBP1, PCGF1, PDCD11, PELP1, PFKL, PFKP, PHF8, PKP3, PLEC, PLG, PLRG1, PNN, POLR1A, POLR1B, POLR1C, POLR1E, POLR1G, POP1, PPAN, PPIB, PPIG, PPP6R1, PPP6R3, PRAME, PRKDC, PRP4K, PRPF19, PRPF3, PRPF31, PRPF4, PRPF40A, PRPF6, PRPF8, PSD4, PUF60, PWP2, RACGAP1, RAD21, RALY, RBBP4, RBBP6, RBM10, RBM14, RBM15, RBM17, RBM22, RBM25, RBM28, RBM39, RBM7, RBM8A, RBMX, RCC2, REXO4, RFC1, RFC2, RFC3, RFC4, RFC5, RIF1, RING1, RNF2, RNPS1, RPL10, RPL10A, RPL11, RPL12, RPL13, RPL13A, RPL14, RPL15, RPL17, RPL18, RPL18A, RPL23A, RPL24, RPL27, RPL28, RPL3, RPL30, RPL31, RPL38, RPL4, RPL5, RPL6, RPL7, RPL7A, RPL8, RPL9, RPLP0, RPS10, RPS11, RPS12, RPS13, RPS14, RPS15A, RPS16, RPS17, RPS18, RPS19, RPS2, RPS20, RPS23, RPS24, RPS25, RPS26, RPS27, RPS27A, RPS28, RPS3, RPS3A, RPS4X, RPS5, RPS6, RPS7, RPS8, RPS9, RPSA, RRP1, RRP12, RRP1B, RRP8, RSL1D1, RUNX1, RUVBL1, RUVBL2, RYBP, SAFB2, SAP18, SART1, SCAF11, SENP3, SERPINA1, SETD2, SF3A1, SF3A2, SF3A3, SF3B1, SF3B2, SF3B3, SF3B4, SFPQ, SGO2, SKIC8, SKP1, SLC25A1, SLC25A10, SLC25A11, SLC25A12, SLC25A13, SLC25A3, SLC25A5, SLC25A6, SLTM, SMARCA5, SMARCAD1, SMC1A, SMC3, SMU1, SNRNP200, SNRNP40, SNRNP70, SNRPA, SNRPA1, SNRPD1, SNRPD2, SNRPD3, SNRPE, SNRPN, SNU13, SNW1, SON, SPOUT1, SRRM1, SRRM2, SRRT, SRSF1, SRSF10, SRSF3, SRSF5, SRSF6, SRSF7, SSRP1, STAG2, SUGP2, SUN2, SUPT16H, SUPT6H, SYNCRIP, TAF1, TAF15, TARDBP, TBL3, TCERG1, TCOF1, TENT4B, TEX10, TF, TFIP11, THOC1, THOC2, THOC5, THOC6, THRAP3, TMPO, TNRC18, TOE1, TOP1, TOP2A, TOP2B, TRA2A, TRA2B, TRIM27, TRIM28, TRIM32, TRIP12, TTF1, TTR, TUBA1B, TUBA1C, TUBA4A, TUBB, TUBB2A, TUBB4B, TUBB6, TUBB8, TXNRD1, U2AF1, U2AF2, U2SURP, UBTF, URB1, USP36, USP39, USP7, UTP15, UTP18, UTP4, VIM, VIRMA, VTN, WDR18, WDR3, WDR33, WDR36, WDR43, WDR75, XAB2, XPC, XPO1, XRCC5, XRCC6, XRN2, YAF2, YBX1, YLPM1, YTHDC1, ZBTB7A, ZC3H11A, ZC3H13, ZC3H14, ZC3H18, ZCCHC8, ZFP91, ZFR, ZFX, ZKSCAN8, ZMYM3, ZNF281, ZNF326, ZNF629, ZNF638
Column: mmc4.xlsx-Blad1-Unnamed_1
Caption: KDM2B, RING1B, USP7, and TRIM27. See also Figure S1 and Tables S1, S2, and **S3**  Table S3. Comparison mass spec data KDM2B LF-GFP and KDM2B-d(LRR)-GFP pull outs, related to Figure 1

Genes (535): ABCF1, ABHD10, ACTB, ACTL6A, ACTL8, ADAR, AFF1, AFF4, AHSG, AKAP8, ALB, ANXA2, APMAP, APOBEC3C, ARB2A, ARGLU1, ARHGAP35, ARID1A, ATAD3A, ATAD3B, BCLAF1, BCOR, BCORL1, BLM, BRIX1, BUB3, C19orf53, CAD, CALML5, CBX4, CBX8, CCNT1, CCNT2, CDC5L, CDC73, CDK9, CEBPZ, CFH, CHERP, CLTC, CMAS, COIL, COPA, COPB2, CORO2A, CPSF1, CPSF2, CPSF3, CPSF4, CPSF6, CPSF7, CSTA, CSTF1, CSTF2, CSTF3, CTR9, CWC22, DAXX, DAZAP1, DCAF7, DCD, DDB1, DDX1, DDX17, DDX18, DDX21, DDX23, DDX24, DDX39B, DDX3X, DDX41, DDX42, DDX46, DDX47, DDX49, DDX5, DDX50, DDX52, DEDD, DEK, DHX15, DHX30, DHX36, DHX40, DHX9, DKC1, DMAP1, DNAJA3, DNAJC10, DNAJC8, DNMT1, DOCK8, DPM1, DSC1, DSG1, DSP, DYRK1A, E2F6, EEF2, EFTUD2, EIF2S3B, EIF4A1, EIF4A3, EIF6, ELAVL1, ELOA, EMD, ENO1, ERCC2, ERCC3, ERH, EWSR1, EXOSC10, EXOSC9, FAM120B, FAM32A, FBL, FBXO38, FEN1, FIP1L1, FLG, FLG2, FLNA, FRG1, FUS, GAPDH, GAR1, GLYR1, GMPS, GNL3, GOLGA2, GTF2H1, GTF2H2C, GTF2H4, GTPBP4, H1-10, H1-2, H1-5, H2AC14, H2BC13, H3C15, H4C1, HADHA, HADHB, HDAC6, HEATR1, HIC2, HMGA1, HMGB2, HMGN2, HMGN4, HNRNPA0, HNRNPA1, HNRNPA2B1, HNRNPA3, HNRNPC, HNRNPD, HNRNPF, HNRNPH1, HNRNPH2, HNRNPH3, HNRNPK, HNRNPL, HNRNPLL, HNRNPM, HNRNPR, HNRNPU, HNRNPUL1, HNRNPUL2, HP1BP3, HRNR, HSD17B4, HSP90AA1, HSP90AB1, HSPA1B, HSPA5, HSPA8, HSPA9, HSPD1, HSPG2, IGF2BP1, IK, ILF2, ILF3, IMPDH2, JUP, KCTD3, KDM2B, KHDRBS1, KHSRP, KIF20A, KIF23, KIF2C, KIFC1, KPNA2, KPNB1, KRR1, KRT1, KRT10, KRT14, KRT16, KRT17, KRT19, KRT2, KRT5, KRT6A, KRT77, KRT78, KRT8, KRT9, L3MBTL2, LAS1L, LIG3, LMNA, LRCH3, LUC7L2, LUC7L3, LYAR, MATR3, MCM3, MCM5, MDC1, MDK, MED1, MED12, MED14, MED15, MED16, MED17, MED23, MED24, MFAP1, MGA, MIOS, MKI67, MPG, MRE11, MSL1, MTREX, MYBBP1A, NAT10, NBN, NCBP1, NDUFS2, NDUFS3, NHP2, NIP7, NKRF, NMNAT1, NOL6, NOL9, NOLC1, NONO, NOP2, NOP56, NOP58, NPM1, NSRP1, NUCLEOLIN, NUDT21, NUMA1, NUP107, NUP155, NUP205, NUP210, NUP214, NUP93, NUSAP1, PABPC1, PABPC4, PABPN1, PAF1, PAK1IP1, PARP1, PAXBP1, PCBP1, PCBP2, PCGF1, PCGF6, PDCD11, PDCD7, PELP1, PFKL, PHF3, PHF5A, PHF6, PINX1, PKM, PKP3, PLEC, PLG, PLRG1, POLR1A, POLR1B, POLR1C, POLR1E, POLR1F, POLR1G, POLR2A, POLR2B, POLR2E, PPIA, PPIB, PPIL2, PPIL4, PPP1CA, PPP1CB, PRDX1, PRKDC, PRPF19, PRPF3, PRPF31, PRPF4, PRPF6, PRPF8, PTBP1, PTBP3, PUF60, PWP2, RACGAP1, RAD50, RAE1, RANBP2, RBBP4, RBM10, RBM14, RBM17, RBM28, RBM34, RBM39, RBM45, RBMX, RCC2, RFC1, RFC2, RFC3, RFC4, RING1, RNF169, RNF2, RNPC3, RPA1, RPA2, RPF2, RPL10, RPL10A, RPL11, RPL12, RPL13, RPL13A, RPL14, RPL15, RPL17, RPL18, RPL18A, RPL19, RPL21, RPL22, RPL23, RPL23A, RPL24, RPL26L1, RPL27, RPL27A, RPL28, RPL29, RPL3, RPL30, RPL31, RPL32, RPL34, RPL35, RPL35A, RPL36, RPL37A, RPL38, RPL4, RPL5, RPL6, RPL7, RPL7A, RPL8, RPL9, RPLP0, RPS10, RPS11, RPS12, RPS13, RPS14, RPS16, RPS17, RPS18, RPS2, RPS20, RPS23, RPS24, RPS25, RPS26, RPS27A, RPS3, RPS3A, RPS4X, RPS5, RPS6, RPS7, RPS8, RPS9, RPSA, RRP12, RRP1B, RRP8, RRS1, RSL1D1, RTCB, RUNX1, RUVBL1, RUVBL2, RYBP, S100A9, SACK1A, SAFB, SART1, SCML2, SEH1L, SETDB1, SF1, SF3A1, SF3A2, SF3A3, SF3B1, SF3B2, SF3B3, SF3B4, SF3B6, SFPQ, SHKBP1, SIAH1, SKP1, SLC25A1, SLC25A10, SLC25A13, SLC25A3, SLC25A5, SLC25A6, SMARCA4, SMARCA5, SMARCC1, SMARCC2, SMARCD2, SMCHD1, SMU1, SNRNP200, SNRNP40, SNRNP70, SNRPA, SNRPA1, SNRPB, SNRPB2, SNRPD1, SNRPD2, SNRPD3, SNRPG, SNU13, SRSF1, SRSF3, SRSF7, SSBP1, SSBP3, SSRP1, SUB1, SUGP2, SUPT16H, SYMPK, SYNCRIP, TAF15, TARDBP, TBL3, TCF20, TCOF1, TEX10, TFAM, TFIP11, THOC2, THRAP3, TJP1, TJP2, TMPO, TOE1, TOP1, TOP2A, TOP2B, TOP3A, TOPORS, TPI1, TPX2, TRIM27, TRIM28, TRIM32, TRIP12, TUBA1B, TUBB, TUBB4B, TUFM, U2AF1, U2AF2, U2SURP, UBTF, UPF1, URB1, URB2, USP36, USP39, USP7, USP9X, VIM, WDR18, WDR3, WDR33, WDR36, WDR5, WDR59, XRCC5, XRCC6, XRN2, YAF2, YBX1, YLPM1, ZFR, ZKSCAN8, ZNF146, ZNF207, ZNF23, ZNF451, ZNF512, ZSCAN29
Column: mmc5.xlsx-Blad1-Unnamed_1
Caption: bound (B1/3rd) fractions are loaded and stained with USP7 and RING1B antibodies. See also **Table S4**  Table S4. Mass spec data GFP and GFP-USP7 pull outs, related to Figure 2

Genes (702): AATF, ABL1, ACIN1, ACTB, ACTL8, ADAR, ADD1, AFF1, AFF4, AGRN, AHCTF1, AHSG, AIFM1, AKAP17A, AKAP8, AKAP8L, ALYREF, ANXA2, APOA1, APOA2, APOA4, APOC2, APOC3, APOH, AQR, ARGLU1, ARHGEF2, ARID2, ASCC2, ASCC3, ATAD3A, ATAD3B, AZGP1, BAG2, BASP1, BAZ1B, BCLAF1, BCOR, BCORL1, BCR, BLM, BMS1, BOP1, BRD9, BRIX1, BRPF1, BUD23, BYSL, C19orf53, C1D, C3, CAPRIN1, CBX4, CBX8, CCNT1, CCT3, CCT8, CD2BP2, CDC40, CDC42BPA, CDC5L, CDC73, CDK11A, CDK8, CDK9, CEBPZ, CEP120, CEP170, CFH, CHAF1B, CHD1, CHD6, CHD9, CHERP, CHLSN, CHTOP, CLTC, CMAS, COIL, COL18A1, CPSF1, CPSF2, CPSF3, CPSF4, CPSF6, CPSF7, CRNKL1, CSNK2A1, CSNK2A2, CSNK2B, CTCFL, CTR9, CWC22, CWC27, DCAF1, DCD, DDB1, DDX10, DDX17, DDX18, DDX21, DDX23, DDX24, DDX27, DDX31, DDX39A, DDX39B, DDX3X, DDX41, DDX46, DDX47, DDX5, DDX50, DDX51, DDX52, DDX54, DDX55, DDX56, DECR1, DHX15, DHX30, DHX33, DHX37, DHX38, DHX57, DHX8, DHX9, DIDO1, DIMT1, DKC1, DNAJA1, DNAJA2, DNAJA3, DNAJB6, DNAJC10, DNAJC13, DPM1, DSC1, DSG1, DSP, EAF1, EBNA1BP2, EFTUD2, EIF4A3, EIF6, ELAVL1, ELL, ELOA, EMD, EXOSC1, EXOSC10, EXOSC2, EXOSC3, EXOSC4, EXOSC5, EXOSC6, EXOSC7, EXOSC8, EXOSC9, FABP5, FANCD2, FAU, FBL, FHL3, FIP1L1, FLYWCH1, FNBP4, FRG1, FTSJ3, FUS, FXR2, FYTTD1, G3BP1, G3BP2, GAR1, GC, GLYR1, GNL2, GNL3, GPATCH1, GPATCH4, GTF3C1, GTPBP4, H1-10, H1-2, H1-5, H2AC14, H2AZ2, H3C15, H4C1, HADHA, HADHB, HDAC1, HDGFL2, HEATR1, HERC2, HIC2, HJURP, HMGA1, HMGN2, HMGN4, HNRNPA0, HNRNPA1, HNRNPA2B1, HNRNPA3, HNRNPAB, HNRNPC, HNRNPD, HNRNPF, HNRNPH1, HNRNPH2, HNRNPH3, HNRNPK, HNRNPL, HNRNPM, HNRNPR, HNRNPU, HNRNPUL1, HNRNPUL2, HP, HP1BP3, HPX, HRG, HS2ST1, HSD17B4, HSP90AA1, HSP90AB1, HSPA1B, HSPA5, HSPA6, HSPA8, HSPA9, HSPD1, HSPG2, IGF2BP1, IGF2BP3, IK, ILF2, ILF3, IMMT, IWS1, JUP, KAT8, KDM2B, KHDRBS1, KHSRP, KIF23, KNG1, KNOP1, KPLCE, KPNB1, KPRP, KRI1, KRT2, LARP1, LARP7, LAS1L, LBR, LEO1, LIG3, LLPH, LMNA, LMNB1, LRWD1, LSG1, LTV1, LUC7L2, MAGEB2, MAGEC1, MAGOHB, MATR3, MDC1, MDN1, MED1, MED12, MED13, MED13L, MED14, MED15, MED16, MED17, MED23, MED24, MEPCE, MFAP1, MKI67, MLLT1, MOV10, MPHOSPH10, MPHOSPH6, MRM1, MRTO4, MSH6, MSL1, MTREX, MYBBP1A, MYC, NAP1L1, NAT10, NAV1, NCBP1, NCBP3, NHP2, NIP7, NKRF, NKTR, NMNAT1, NOC2L, NOC4L, NOL10, NOL11, NOL6, NOL8, NOL9, NOLC1, NOM1, NOP10, NOP14, NOP16, NOP2, NOP53, NOP56, NOP58, NOSTRIN, NPM1, NUCLEOLIN, NUDT21, NUMA1, NUP210, NUP214, NUP93, NUSAP1, ORC1, ORC2, ORC3, ORC4, ORC5, ORM1, PABPC1, PABPC4, PABPN1, PAF1, PAK1IP1, PARN, PARP1, PAXBP1, PBRM1, PCBP1, PCGF1, PCGF3, PDCD11, PELP1, PES1, PFKL, PFKP, PHF3, PHF8, PKP3, PLEC, PLRG1, PNN, PNO1, POLDIP3, POLR1A, POLR1B, POLR1C, POLR1E, POLR1G, POLR2A, POLRMT, POP1, PPAN, PPIB, PPIG, PPIL2, PPIL4, PPP1CC, PPP6R1, PPP6R3, PRAME, PRKDC, PRKRA, PRMT5, PRP4K, PRPF19, PRPF3, PRPF31, PRPF4, PRPF40A, PRPF6, PRPF8, PRRC2A, PRRC2C, PSD4, PTDSS1, PUF60, PUM3, PWP1, PWP2, RACGAP1, RAD21, RAD23B, RALY, RBBP4, RBBP6, RBM10, RBM14, RBM15, RBM17, RBM19, RBM22, RBM25, RBM28, RBM34, RBM39, RBM6, RBM7, RBM8A, RBMX, RCC2, RCL1, REXO4, RFC1, RFC2, RFC3, RFC4, RFC5, RIF1, RING1, RNF2, RNPS1, RPA1, RPL10, RPL10A, RPL11, RPL12, RPL13, RPL13A, RPL14, RPL15, RPL17, RPL18, RPL18A, RPL19, RPL21, RPL23, RPL23A, RPL24, RPL26, RPL26L1, RPL27, RPL27A, RPL28, RPL3, RPL30, RPL31, RPL32, RPL34, RPL35, RPL35A, RPL36, RPL36AL, RPL37A, RPL38, RPL4, RPL5, RPL6, RPL7, RPL7A, RPL8, RPL9, RPLP0, RPLP1, RPLP2, RPS10, RPS11, RPS12, RPS13, RPS14, RPS15, RPS15A, RPS16, RPS17, RPS18, RPS19, RPS2, RPS20, RPS21, RPS23, RPS24, RPS25, RPS26, RPS27, RPS27A, RPS28, RPS29, RPS3, RPS3A, RPS4X, RPS5, RPS6, RPS7, RPS8, RPS9, RPSA, RRBP1, RRP1, RRP12, RRP15, RRP1B, RRP8, RSL1D1, RUNX1, RUVBL1, RUVBL2, RYBP, SAFB2, SAP18, SART1, SCAF11, SDAD1, SENP3, SERPINA1, SETD2, SF3A1, SF3A2, SF3A3, SF3B1, SF3B2, SF3B3, SF3B4, SFPQ, SGO2, SIAH1, SKIC8, SKP1, SLC25A1, SLC25A10, SLC25A11, SLC25A12, SLC25A13, SLC25A3, SLC25A5, SLC25A6, SLTM, SLX9, SMARCA4, SMARCA5, SMARCAD1, SMARCC1, SMARCC2, SMC1A, SMC3, SMU1, SNIP1, SNRNP200, SNRNP40, SNRNP70, SNRPA, SNRPA1, SNRPD1, SNRPD2, SNRPD3, SNRPE, SNRPG, SNRPN, SNU13, SNW1, SON, SPEN, SPOUT1, SPTY2D1, SRP14, SRPK2, SRRM1, SRRM2, SRRT, SRSF1, SRSF10, SRSF2, SRSF3, SRSF5, SRSF6, SRSF7, SRSF9, SSBP1, SSRP1, STAG2, STAU1, SUGP2, SUN2, SUPT16H, SUPT6H, SURF6, SYNCRIP, TAF1, TAF15, TARDBP, TBL2, TBL3, TCERG1, TCOF1, TENT4B, TEX10, TF, TFIP11, THOC1, THOC2, THOC3, THOC5, THOC6, THOC7, THRAP3, TMPO, TNRC18, TOE1, TOP1, TOP2A, TOP2B, TOP3A, TRA2A, TRA2B, TRIM27, TRIM28, TRIM32, TRIP12, TRMT1L, TSR1, TTF1, TTR, TUBA1B, TUBA1C, TUBA4A, TUBB, TUBB2A, TUBB4B, TUBB6, TUBB8, TXNRD1, U2AF1, U2AF2, U2SURP, UBTF, UPF1, URB1, URB2, USP36, USP39, USP7, UTP14A, UTP15, UTP18, UTP20, UTP3, UTP4, VIM, VIRMA, VTN, WDR18, WDR26, WDR3, WDR33, WDR36, WDR43, WDR46, WDR75, WDR77, WRN, WTAP, XAB2, XPC, XPO1, XRCC1, XRCC5, XRCC6, XRN2, YAF2, YBX1, YLPM1, YTHDC1, ZBTB7A, ZC3H11A, ZC3H13, ZC3H14, ZC3H18, ZCCHC7, ZCCHC8, ZFC3H1, ZFP91, ZFR, ZFX, ZKSCAN8, ZMYM3, ZNF281, ZNF326, ZNF512, ZNF512B, ZNF629, ZNF638, ZNF692, ZNF768, ZNF777
Column: mmc3.xlsx-Blad1-Unnamed_1
Caption: against GFP, KDM2B, RING1B, USP7, and TRIM27. See also Figure S1 and Tables S1, **S2**  Table S2. Spectral counts (mutant) KDM2B pull outs, related to Figure 1

Paper: PMC8169803
